Paper: PMC11976998
Source: Rummagene, which extracts columns of genes from supplementary tables. Genes are given as human symbols even where the study used another organism, and not in the table's order.

Column: 41389_2025_Article_551.nxml-Table_1-Gene_name
Genes (26): ADAM12, BMP1, CALR, CD82, CIT, COL1A1, CXXC5, ENO2, FADS2, IER5L, KIF20A, LFNG, LMNA, LOXL1, LOXL3, MANF, MEST, NDST1, OLFML2A, PFKFB4, S100A2, S100A3, S100A4, SERPINE1, SLC16A3, TPST2

Column: 41389_2025_551_MOESM4_ESM.xlsx-Loop_lm1Sup_hotairf4c06r10-LOC100288069; 41389_2025_551_MOESM4_ESM.xlsx-looping_genes-LOC100288069
Genes (2389): AAAS, AAK1, AANAT, AAR2, AARS1, ABCA7, ABCB6, ABCB8, ABCC3, ABCF2, ABCF2-H2BK1, ABCF3, ABHD14A, ABHD14A-ACY1, ABHD14B, ABHD17A, ABHD8, ABLIM3, ABR, ABRAXAS2, ABTB3, ACADVL, ACAP3, ACBD4, ACHE, ACLY, ACOT7, ACOT8, ACOX1, ACP1, ACP5, ACP7, ACRBP, ACSF3, ACSS2, ACTA2, ACTB, ACTG1, ACTL10, ACTN3, ACTN4, ACTR3C, ACY1, ADA, ADAM12, ADAM17, ADAM9, ADAMTS1, ADAMTS14, ADAT3, ADCK5, ADGRB2, ADGRG1, ADGRG3, ADM5, ADNP, ADPRHL1, ADPRS, ADRM1, ADSS1, AEN, AFF4, AGAP3, AGBL3, AGBL5, AGMAT, AGO3, AGRN, AHCY, AHCYL1, AHNAK, AHNAK2, AIFM2, AIP, AJM1, AKAP1, AKAP13, AKAP8, AKIRIN1, AKIRIN2, AKR1B1, AKR7A2, AKT1, AKT1S1, AKT2, AKTIP, ALAD, ALDH16A1, ALDH4A1, ALDOC, ALG2, ALG3, ALKBH5, ALOXE3, ALYREF, AMH, AMPD2, ANAPC11, ANAPC16, ANAPC2, ANGPTL4, ANKRD11, ANKRD13A, ANKRD13D, ANKRD16, ANKRD33, ANKRD52, ANKRD54, ANKRD9, ANKZF1, ANO8, ANXA2, ANXA4, AP1G1, AP1S1, AP2A1, AP2M1, AP2S1, AP3D1, AP4M1, AP5B1, APBB3, APC2, APH1A, APOBEC3B, APOL2, APOLD1, APP, APRT, ARAP3, ARC, ARFGAP1, ARFGEF2, ARFRP1, ARHGAP23, ARHGAP35, ARHGAP9, ARHGDIA, ARHGEF1, ARHGEF10L, ARHGEF2, ARHGEF7, ARID3A, ARL16, ARL2, ARL2BP, ARL4D, ARPC3, ARPC4, ARPC4-TTLL3, ARPC5L, ARRB2, ARRDC2, ARSI, ARTN, ASAP2, ASB1, ASB2, ASCC1, ASIC3, ASPSCR1, ASXL1, ATF4, ATG101, ATG2A, ATG7, ATG9A, ATG9B, ATN1, ATOSB, ATP13A2, ATP1A3, ATP2A2, ATP5F1B, ATP5MC2, ATP6V0A1, ATP6V0B, ATP6V0E2, ATP6V1E2, ATP6V1F, ATP8B2, ATP8B3, ATP9A, ATRIP, ATXN10, ATXN7L2, ATXN7L3, AUH, AUP1, AXL, B3GALT6, B3GNT8, B4GALT2, B4GALT5, B9D2, BABAM1, BABAM2, BACC1, BAD, BAG5, BAHCC1, BAHD1, BAIAP2, BANP, BATF2, BAZ2A, BBC3, BCAS4, BCCIP, BCL2L1, BCL2L12, BCL3, BCL6B, BCS1L, BEST1, BEST2, BGLAP, BHLHA9, BHLHE40, BIRC7, BLCAP, BLOC1S1, BLVRB, BMF, BMP1, BOLA2, BOLA2-SMG1P6, BOLA2B, BRD8, BRF1, BRK1, BRPF1, BSCL2, BSG, BTBD19, BTBD2, BTBD6, C11orf21, C11orf68, C11orf86, C12orf57, C12orf76, C14orf132, C14orf180, C17orf67, C19orf25, C19orf53, C1QTNF1, C1QTNF6, C1orf232, C20orf144, C2orf81, C3orf18, C5orf24, C8G, C8orf82, C9orf43, CA11, CABLES2, CACNA1A, CACNB1, CADPS2, CALM3, CALR, CALU, CAMK1, CAMK2A, CANT1, CAPN1, CAPNS1, CARD10, CARM1, CARNS1, CARS2, CASC3, CASP9, CASTOR1, CATSPERD, CATSPERZ, CAV1, CAV3, CAVIN1, CBX4, CBX5, CBX6, CBX7, CBX8, CCDC102A, CCDC106, CCDC117, CCDC121, CCDC124, CCDC136, CCDC137, CCDC142, CCDC157, CCDC197, CCDC43, CCDC51, CCDC57, CCDC71, CCDC85B, CCDC86, CCDC88B, CCDC9, CCDC92, CCDC97, CCDC9B, CCER2, CCR10, CD248, CD276, CD63, CD68, CD81, CD82, CDC25B, CDC26, CDC34, CDC42BPG, CDC42EP1, CDC42EP2, CDC42EP4, CDC6, CDCA4, CDCA5, CDH15, CDH23, CDH5, CDHR2, CDK10, CDK12, CDK2AP1, CDK2AP2, CDK5, CDK5R1, CDK5R2, CDK5RAP3, CDKL3, CDKN1B, CDKN2D, CDT1, CEBPB, CELSR1, CELSR2, CEND1, CENPX, CEP131, CEP170B, CEP250, CEP41, CEP85, CEPT1, CERCAM, CERK, CETP, CFAP97D1, CFL1, CGB1, CGB2, CGB3, CGB5, CHCHD5, CHD3, CHD4, CHD9, CHD9NB, CHEK2, CHI3L2, CHL1, CHLSN, CHMP1A, CHMP1B, CHMP2A, CHMP6, CHPF2, CHST10, CHST14, CHST3, CIAPIN1, CIC, CIITA, CINP, CISD3, CIST1, CIT, CIZ1, CKB, CKS1B, CLASRP, CLBA1, CLCC1, CLCF1, CLCN2, CLCN6, CLCNKA, CLDN7, CLDND2, CLEC11A, CLEC16A, CLIC4, CLU, CLUH, CNIH2, CNN1, CNN2, CNOT3, CNOT4, CNOT9, CNP, CNPPD1, CNPY1, CNPY4, CNTNAP1, CNTROB, COA8, COG1, COG4, COL1A1, COL20A1, COL4A1, COL4A2, COL8A2, COL9A3, COLGALT1, COMMD4, COMMD7, COMT, COPS3, COPS6, COPS7A, COPZ1, COQ4, COQ8A, COQ8B, COQ9, CORO1B, CORO1C, CORO2B, COX17, COX5A, COX8A, COXFA4L2, CPA1, CPA4, CPA5, CPLX3, CPNE2, CPNE7, CPSF1, CPSF2, CPSF3, CPSF7, CPT1C, CRABP2, CRAT, CREB3L1, CREB3L4, CRELD1, CRIP1, CRIP2, CRIPT, CRTC2, CRY1, CRY2, CRYGN, CSAD, CSF1, CSF1R, CSF2, CSF3, CSGALNACT2, CSK, CSNK1A1, CSNK1D, CSNK1E, CSNK1G2, CTBP2, CTDNEP1, CTDSP1, CTNS, CTSA, CTSD, CTU2, CTXN1, CUEDC1, CUL1, CUL4A, CUL7, CUX1, CWC25, CX3CL1, CXXC5, CYB561, CYB561D1, CYB561D2, CYB5D1, CYBA, CYC1, CYGB, CYP27A1, CYP2W1, CYP46A1, CYSRT1, CYTH1, CYTH4, DAB1, DAGLA, DAP3, DAZAP2, DBN1, DBNDD2, DCAF1, DCAF13, DCAKD, DCTN3, DCUN1D2, DCUN1D3, DDA1, DDI2, DDIT3, DDIT4, DDX17, DDX19A, DDX19B, DDX46, DEAF1, DEDD2, DESI1, DET1, DEXI, DGCR6L, DGKE, DGKZ, DGLUCY, DHPS, DHRS3, DHX38, DHX58, DIDO1, DIS3L, DLG4, DLGAP4, DLX3, DLX4, DMTN, DNAAF19, DNAAF5, DNAH2, DNAH3, DNAJB2, DNAJB5, DNAJC16, DNAJC4, DNAJC5, DNAJC7, DNM1, DNMT1, DNMT3B, DNTTIP1, DOCK3, DOCK6, DOHH, DOK1, DOK2, DOK4, DOLK, DOLPP1, DOT1L, DPEP1, DPF2, DPH1, DPM1, DPM2, DPP9, DPYSL2, DRAM2, DRAP1, DUSP1, DUSP18, DUSP23, DUSP3, DUSP5, DUSP7, DVL1, DVL2, DVL3, DYNC1H1, DYNC2I2, DYNLRB1, DYNLT4, E2F4, EARS2, EBF1, EBF2, ECH1, ECSCR, ECSIT, EDEM2, EDF1, EDN2, EDRF1, EEF1A2, EEF1AKMT2, EEF1AKMT4, EEF1AKMT4-ECE2, EEF1D, EEF1G, EEIG1, EFCAB11, EFEMP2, EFHD2, EFNB2, EFNB3, EFTUD2, EGFR, EGLN2, EGR1, EHBP1L1, EHD1, EIF2AK4, EIF2B4, EIF2B5, EIF2S2, EIF3G, EIF3K, EIF4A1, EIF4A3, EIF4B, EIF4G1, EIF5A, EIF6, ELANE, ELAVL1, ELFN2, ELMO3, ELOVL1, ELP5, EMC1, EMC3, EMC6, EML1, EML3, EMP2, ENDOG, ENDOV, ENO1, ENO2, ENO3, ENTR1, ENTREP3, EP300, EPAS1, EPB41L1, EPHA2, EPN1, EPOR, EPS8L1, ERBB2, ERCC1, ERF, ERFE, ERGIC3, ERMAP, ERRFI1, ESPL1, ESPN, ESRRA, ESYT2, ETFB, ETHE1, ETV2, ETV4, EVA1B, EWSR1, EXOC3L1, EXOSC6, EXTL1, EZH2, F10, F7, FAAP100, FADS1, FADS2, FADS3, FAM131A, FAM131B, FAM131C, FAM180A, FAM187A, FAM216A, FAM219B, FAM32A, FAM53B, FAM89B, FANCA, FANCD2, FANCG, FANK1, FARSA, FAS, FASN, FASTK, FAU, FBH1, FBL, FBLIM1, FBRS, FBXL18, FBXO17, FBXO24, FBXO27, FBXO31, FBXO42, FBXO46, FBXW11, FBXW5, FBXW9, FCGRT, FCHO2, FCSK, FDPS, FEM1A, FEN1, FERMT3, FGF11, FHOD1, FIBP, FICD, FIZ1, FJX1, FKBP10, FKBP15, FKBP2, FKRP, FLNC, FLRT2, FNDC11, FNDC4, FNIP1, FOS, FOSB, FOSL1, FOSL2, FOXC2, FOXD1, FOXH1, FOXK1, FOXL1, FOXO3, FOXRED2, FOXS1, FRMD8, FSCN1, FSD1L, FSTL3, FTH1, FTL, FTO, FUZ, FXYD5, FXYD7, FZR1, GAA, GABARAP, GADD45B, GADD45GIP1, GALE, GALNT12, GALNT6, GALT, GAPDH, GAS2L1, GAS6, GBA1, GCAT, GCKR, GCN1, GDF15, GDF5, GDI2, GET3, GET4, GFAP, GFUS, GGN, GGNBP2, GGT7, GID8, GIGYF1, GIT2, GJC1, GJC2, GLB1L, GLI1, GLI4, GLMP, GLRX5, GLTP, GLYR1, GMEB2, GNAI2, GNAI3, GNAL, GNAS, GNAT2, GNB1, GNB1L, GNB2, GNG3, GNG8, GOLGA5, GON4L, GPER1, GPIHBP1, GPN1, GPN3, GPR108, GPR132, GPR137, GPR20, GPR68, GPRC5A, GPS1, GPT, GPX4, GRB7, GRHL1, GRIN2D, GRINA, GRK1, GRK2, GRK6, GRPEL2, GSDMD, GSK3A, GSK3B, GSS, GSTK1, GSTM2, GSTO1, GSTZ1, GTF3C2, GTPBP1, GTPBP2, GTPBP3, GUK1, H1-0, H2BC10, H3-3B, H3C8, HAUS8, HCN2, HCST, HDGF, HDHD3, HECTD2, HELZ2, HEMK1, HES2, HES4, HES7, HEXIM1, HGS, HHIPL1, HIC1, HILPDA, HINT1, HIP1, HIPK2, HIVEP3, HMG20B, HMGXB3, HNRNPA0, HNRNPA1, HNRNPF, HNRNPL, HNRNPUL1, HNRNPUL2, HOOK2, HOXB2, HOXC10, HOXC4, HOXC5, HOXC6, HOXC8, HOXC9, HPCAL1, HRH1, HRH3, HROB, HSCB, HSP90AA1, HSPA4, HSPB1, HSPB7, HSPB8, HSPB9, HTRA2, HYAL2, IAH1, ID1, ID3, IDH3B, IER2, IER5L, IFFO1, IFFO2, IFI30, IFITM10, IFT20, IFT22, IFT43, IFT81, IGFBP6, IL11, IL17B, IL17RC, IL17RE, IL1B, IL6R, ILF3, IMP3, IMPA2, IMPDH1, INCENP, INF2, ING1, INHBE, INKA2, INPP5E, INPP5K, INSIG1, INTS1, INTS5, IQCN, IRAK2, IRF1, IRF2BPL, IRF3, IRF7, IRS2, IRX3, IRX5, ISCU, ISG20L2, ISLR, ISOC2, IST1, ISYNA1, ITGA3, ITGA7, ITGB1BP1, ITGB7, ITIH4, ITPKC, ITPR1, ITPRIP, IZUMO4, JADE2, JAGN1, JMJD6, JRK, JUN, JUNB, JUND, KANK2, KAT2A, KAT5, KAT7, KAZN, KCNAB2, KCNAB3, KCNG1, KCNMA1, KCNN4, KCNS1, KCTD11, KDELR1, KDELR3, KDM2A, KDM4A, KDM6B, KEAP1, KHDC4, KIAA0930, KIF20A, KIF2C, KIFC2, KIFC3, KLC1, KLC2, KLF10, KLF16, KLF2, KLF4, KLF6, KLHDC10, KLHL10, KLHL17, KLHL22, KLHL30, KLLN, KMT2C, KMT2E, KMT5C, KPNA4, KPTN, KRABD3, KRI1, KRT79, KRT80, KYAT1, LAG3, LAMA5, LAMB1, LAMP1, LAMTOR2, LAMTOR4, LAMTOR5, LANCL2, LASP1, LBX2, LCN12, LDAF1, LDLR, LDLRAP1, LENG8, LEP, LFNG, LGALS1, LGALS3BP, LGI3, LHB, LIF, LIME1, LIMK1, LIN37, LMNA, LMNB2, LOC114841035, LOC728743, LONP1, LOXL1, LOXL3, LPAR1, LPXN, LRCH4, LRFN4, LRP1, LRP8, LRRC10B, LRRC14, LRRC24, LRRC4, LRRC45, LRRC61, LRRC8A, LRSAM1, LSM14B, LSM4, LSM7, LSP1, LTBP2, LTBP3, LTBP4, LUC7L2, LY6E, LYL1, LYPLA2, LYRM1, LYSET, LZTR1, MAD2L1BP, MAD2L2, MAF1, MAFF, MAFG, MAFK, MAMDC4, MAN1B1, MAN1C1, MAN2B1, MAN2C1, MANF, MANSC1, MAP1LC3A, MAP2K1, MAP2K7, MAP3K10, MAP3K11, MAP3K12, MAP4, MAP4K1, MAP4K2, MAP7D1, MARCHF4, MARK3, MARS1, MAST1, MATCAP1, MATR3, MBD3, MBD6, MBLAC1, MBOAT7, MC1R, MCF2L, MCFD2, MCM7, MCRIP1, MDH2, MDK, MED15, MED16, MED24, MED25, MED29, MED8, MEF2D, MEIOSIN, MEN1, MEPCE, MEST, METTL23, METTL25B, METTL2B, MEX3A, MEX3D, MFAP2, MFSD11, MFSD12, MGAT5B, MICAL3, MICALL1, MICALL2, MIEF1, MIEN1, MIER2, MIF, MIGA2, MISP, MKLN1, MKNK2, MKS1, MLF2, MLLT6, MMP2, MMP24, MMP24-AS1-EDEM2, MMP24OS, MMP9, MNMIP1, MNT, MOAP1, MOB3A, MOCS3, MOGS, MON1A, MOSPD3, MPDU1, MPG, MPI, MPP2, MPP3, MPPE1, MPRIP, MPST, MPV17, MPV17L2, MRGBP, MRI1, MROH8, MRPL11, MRPL12, MRPL14, MRPL23, MRPL24, MRPL33, MRPL34, MRPL46, MRPL49, MRPL51, MRPS11, MRPS15, MRPS18A, MRPS23, MRTO4, MSI2, MSL1, MT1B, MT1E, MT1F, MT1M, MT1X, MT2A, MTA1, MTA2, MTCL1, MTFP1, MTFR1L, MTG2, MTHFD1L, MTHFR, MTMR14, MTMR4, MUC1, MUS81, MUSTN1, MVD, MVP, MXD3, MXD4, MXI1, MXRA7, MXRA8, MYBBP1A, MYBPHL, MYC, MYDGF, MYG1, MYH16, MYH7B, MYH9, MYL10, MYL6, MYL6B, MYMX, MYO19, MYO1C, MYO9B, MYRF, MZF1, NAA38, NAA40, NAB2, NABP2, NACA, NACC1, NACC2, NAGA, NAGS, NAIF1, NAMPT, NAPA, NAPRT, NAT14, NAV2, NAXD, NBPF1, NCAPD2, NCLN, NCOA5, NCOR2, NDC1, NDFIP1, NDOR1, NDRG1, NDST1, NDUFAF8, NDUFB1, NDUFS7, NECAB3, NEK6, NEK9, NEMP1, NES, NEURL1B, NEURL2, NEURL4, NF2, NFATC2, NFE2L1, NFIC, NFIL3, NFIX, NFKBIB, NFKBID, NIBAN2, NINJ1, NISCH, NKIRAS2, NLGN2, NLRC5, NOC2L, NOL11, NOL4L, NOP2, NOS3, NOTCH1, NOTUM, NPB, NPC1, NPFF, NPHP4, NPLOC4, NPRL2, NPTXR, NR1D1, NR1H2, NR2F6, NR4A1, NR4A3, NR6A1, NRBP1, NRBP2, NRF1, NSD2, NT5C3B, NT5DC2, NT5DC4, NT5E, NT5M, NTNG1, NTSR1, NUB1, NUBP1, NUDT14, NUDT18, NUDT22, NUMB, NUMBL, NUP188, NUP205, NUP50, NUP88, NXPH3, NXPH4, OAT, OAZ1, OCEL1, OGFR, OGG1, OLFML2A, OMA1, ORMDL3, OSBP, OSBPL2, OSBPL7, OSGIN1, OSM, OVCA2, OVOL3, OXLD1, P3H3, P3H4, P4HA2, P4HB, PABPC1, PACS2, PADI1, PADI3, PADI4, PAF1, PAFAH2, PAK4, PAQR6, PARD6B, PARK7, PARL, PARP10, PARP3, PAXIP1, PBX4, PCBD2, PCBP1, PCBP4, PCGF1, PCGF2, PCID2, PCIF1, PCNX3, PCOLCE, PCYT2, PDCL3, PDE4A, PDE4C, PDE6G, PDE7A, PDE8A, PDGFA, PDGFRB, PDIK1L, PDK2, PDLIM4, PDLIM7, PDP2, PDPN, PEDS1, PEDS1-UBE2V1, PELP1, PEMT, PER1, PER2, PES1, PEX16, PFDN5, PFKFB3, PFKFB4, PFKP, PFN1, PGAP3, PGF, PGLS, PGPEP1, PGS1, PHC2, PHETA1, PHETA2, PHF13, PHF20L1, PHF23, PHLDA2, PHLDB3, PHPT1, PHYHD1, PHYHIP, PIEZO1, PIGF, PIGO, PIGS, PIGT, PIGW, PIH1D1, PIK3R2, PIP4K2B, PIP5K1A, PIP5KL1, PITPNB, PITPNM1, PITPNM2, PITRM1, PKIG, PLA2G6, PLAGL2, PLAUR, PLCB3, PLCD3, PLCG1, PLD4, PLEC, PLEKHA1, PLEKHA4, PLEKHG2, PLEKHG5, PLEKHH3, PLEKHJ1, PLEKHM2, PLEKHN1, PLIN3, PLK3, PLLP, PLOD1, PLOD3, PLPP2, PLPPR2, PLPPR3, PLSCR3, PLTP, PLXNB1, PMEPA1, PMF1, PMF1-BGLAP, PML, PMM1, PMP22, PMPCA, PMVK, PNKP, PNMT, PNPLA3, PNPLA5, PNPO, PNRC1, POFUT1, POLA2, POLD1, POLD4, POLDIP3, POLE3, POLH, POLR1B, POLR1G, POLR2A, POLR2C, POLR2E, POLR2H, POLR2I, POLR3C, POLRMT, POMT2, POP7, POR, POU2F2, PPARGC1B, PPCDC, PPDPF, PPM1F, PPM1G, PPM1N, PPP1CA, PPP1CC, PPP1R12C, PPP1R13B, PPP1R13L, PPP1R14B, PPP1R15A, PPP1R16A, PPP1R27, PPP1R35, PPP1R37, PPP1R9B, PPP2CA, PPP2R5B, PPP6R1, PPTC7, PRCD, PRDX2, PRDX5, PRELID1, PRELID3A, PREX1, PRIM1, PRKAG2, PRKAR1A, PRKAR1B, PRKCD, PRKCE, PRKD2, PRMT1, PRMT2IP, PROCA1, PRPF19, PRPF38B, PRPF4, PRPSAP1, PRR12, PRR14, PRR7, PRRT3, PRRT4, PRX, PSAP, PSCA, PSEN2, PSENEN, PSMA5, PSMA7, PSMB2, PSMB3, PSMC1, PSMC4, PSMD11, PSMD2, PSMD3, PSMD8, PSME3IP1, PSRC1, PTBP1, PTEN, PTGES3, PTK2B, PTK6, PTMS, PTOV1, PTPA, PTPN1, PTPN6, PTPN9, PTPRCAP, PTPRH, PUF60, PUSL1, PWWP3A, PYCR1, PYCR3, PYGO2, PYY, QPCTL, QTRT1, R3HDM2, RAB20, RAB22A, RAB24, RAB34, RAB35, RAB3A, RAB5C, RABL6, RAC2, RAC3, RAD23A, RAD54L2, RAD9A, RAD9B, RAE1, RAET1E, RAET1L, RAI1, RALY, RANBP1, RANGAP1, RAP1A, RAP2A, RAPGEF6, RAPGEFL1, RARA, RARG, RASA4B, RASL10A, RASSF1, RBKS, RBM14, RBM14-RBM4, RBM33, RBM38, RBM39, RBX1, RCC2, RCE1, RCOR1, RDH13, RDH5, RECQL4, RECQL5, REEP4, RELA, RELB, REPIN1, RETREG2, REXO1, RFNG, RFT1, RGL3, RGS3, RHBDD2, RHBDD3, RHBDF1, RHBDF2, RHEB, RHOD, RHOQ, RHPN1, RILP, RIN1, RIPK2, RIPOR3, RNASEH2A, RNASEH2C, RNASEK, RNF114, RNF115, RNF126, RNF166, RNF167, RNF19A, RNF208, RNF213, RNF215, RNF220, RNF223, RNF224, RNF225, RNF227, RNF41, RNF44, ROM1, RPAIN, RPGRIP1L, RPL12, RPL13, RPL13A, RPL18, RPL18A, RPL19, RPL23, RPL23A, RPL28, RPL29, RPL3, RPL35, RPL4, RPL8, RPLP0, RPN2, RPP25, RPP25L, RPS11, RPS15, RPS16, RPS19BP1, RPS21, RPS5, RPS6KA4, RPS6KB2, RPS8, RPTOR, RPUSD3, RRAS, RRM2B, RRP9, RSPH6A, RSPRY1, RSRP1, RTEL1, RTL10, RTN2, RUNX3, RUSC1, S100A14, S100A16, S100A2, S100A3, S100A4, S100A5, S100A6, S1PR2, S1PR4, SAC3D1, SACK1C, SACK1E, SAE1, SAFB, SAFB2, SALL1, SAMD11, SAMD14, SAMD4B, SAP25, SAP30BP, SAPCD2, SARS1, SART3, SAT2, SAXO3, SBK3, SBNO2, SCAF1, SCAMP2, SCAMP3, SCAMP4, SCAND1, SCARB1, SCARF1, SCN8A, SCNN1D, SCRN2, SCYL1, SDC4, SDF2, SDF4, SDHAF2, SDHB, SEC14L1, SEC14L2, SEC24A, SEC61B, SELENON, SELPLG, SEMA3B, SEMA3G, SEMA4A, SEMA7A, SENP3, SEPTIN4, SEPTIN5, SEPTIN9, SERF2, SERINC3, SERPINE1, SERPINF2, SERTAD1, SET, SETD5, SETMAR, SF1, SF3A1, SF3A2, SF3B3, SFTPC, SGCA, SGK1, SGPL1, SGSM2, SGTA, SH2B3, SH3BGRL3, SH3BP1, SH3BP4, SH3GLB2, SH3PXD2B, SH3RF2, SH3TC2, SH3YL1, SHANK1, SHARPIN, SHBG, SHC1, SHH, SHISA5, SHISAL1, SHKBP1, SHMT2, SHPK, SIAH1, SIGMAR1, SIL1, SIN3A, SIPA1, SIRAL2, SIRT2, SIRT7, SIVA1, SIX5, SLA, SLBP, SLC12A2, SLC12A3, SLC12A9, SLC16A3, SLC17A9, SLC1A5, SLC20A1, SLC22A4, SLC22A5, SLC25A1, SLC25A10, SLC25A11, SLC25A22, SLC25A25, SLC25A32, SLC25A34, SLC25A44, SLC25A45, SLC26A2, SLC27A1, SLC27A3, SLC27A4, SLC27A5, SLC29A1, SLC29A2, SLC29A3, SLC2A1, SLC2A4RG, SLC31A1, SLC31A2, SLC33A2, SLC34A3, SLC35A4, SLC35B1, SLC35E2B, SLC35E4, SLC35F6, SLC35G6, SLC35H1, SLC38A10, SLC39A1, SLC43A2, SLC45A1, SLC4A1AP, SLC4A2, SLC4A8, SLC50A1, SLC61A1, SLC66A1, SLC67A1, SLC6A9, SLC7A4, SLC7A6, SLC9A5, SLC9A8, SLC9D1, SLCO4A1, SLX1A, SLX1B, SMAD6, SMAGP, SMARCA4, SMARCD3, SMG5, SMG9, SMKR1, SMNDC1, SNAI1, SNAPC2, SNRNP70, SNRPD2, SNUPN, SNX14, SNX15, SNX17, SNX21, SNX30, SNX33, SNX9, SOCS1, SOCS3, SOCS5, SOX15, SOX9, SP7, SPACA6, SPACDR, SPAG4, SPAG7, SPATA2, SPATA24, SPATA25, SPATA2L, SPATA33, SPC24, SPDYC, SPEM1, SPEN, SPG7, SPHK1, SPHK2, SPINDOC, SPMIP1, SPPL2B, SPRED3, SPRY4, SPSB2, SPTAN1, SPTBN4, SPTLC1, SRA1, SRBD1, SRC, SREBF1, SRMS, SRRM1, SRRT, SRSF1, SRSF2, SRSF6, SS18L1, SSBP4, SSC5D, SSH1, SSH3, SSMEM1, SSNA1, SSTR3, ST13, ST3GAL3, ST6GALNAC4, STAB1, STARD3, STAT3, STAT5B, STIP1, STK16, STK4, STK40, STMN1, STMN3, STMP1, STOML1, STOML2, STRA6, STRIP2, STRN4, STX10, STYXL1, SULT1A3, SULT1A4, SUMF1, SUN1, SUN2, SUPT6H, SUPT7L, SUSD1, SVBP, SWSAP1, SYF2, SYNCRIP, SYNE3, SYNJ2, SYNPO, SYNRG, SYS1, SYT11, SYT7, SYVN1, SZRD1, SZT2, TACC3, TADA3, TAF13, TAF4, TAF6, TAGLN2, TAMALIN, TAPBPL, TARBP2, TAX1BP3, TBC1D10A, TBC1D10C, TBC1D13, TBC1D17, TBC1D22A, TBCB, TBX2, TBX3, TBXAS1, TCAP, TCF20, TCF25, TCF3, TCF7, TCN2, TDP1, TECPR2, TEDC1, TEKT2, TEKTIP1, TEN1, TEPSIN, TEX22, TEX264, TEX29, TFDP1, TGFB3, TGM2, THAP7, THOP1, THRA, TIGD5, TIGD6, TIMM13, TIMM22, TIMM50, TIMP2, TIPE1, TJAP1, TLCD2, TLE5, TLX2, TM2D2, TM7SF2, TM9SF4, TMA7, TMBIM1, TMED1, TMEM102, TMEM109, TMEM115, TMEM129, TMEM134, TMEM147, TMEM151A, TMEM158, TMEM160, TMEM167B, TMEM171, TMEM179B, TMEM18, TMEM184B, TMEM190, TMEM203, TMEM209, TMEM214, TMEM219, TMEM233, TMEM238, TMEM242, TMEM247, TMEM255B, TMEM256, TMEM258, TMEM259, TMEM276, TMEM276-ZFTRAF1, TMEM50A, TMEM51, TMEM63B, TMEM71, TMEM79, TMEM80, TMEM86B, TMEM87B, TMEM88, TMEM91, TMEM94, TMEM95, TMUB1, TMUB2, TNC, TNFAIP1, TNFAIP2, TNFRSF18, TNFRSF1A, TNFRSF1B, TNFRSF4, TNFRSF6B, TNFSF12, TNFSF12-TNFSF13, TNFSF13, TNNC1, TNNC2, TNNI3, TNNT1, TNPO2, TNRC18, TNS2, TOB1, TOLLIP, TOMM40, TOMM5, TOP1, TOP1MT, TOX2, TP53, TPCN1, TPD52L2, TPGS1, TPI1, TPRN, TPST2, TPT1, TPX2, TRAF3, TRAFD1, TRAPPC1, TRAPPC14, TRAPPC2B, TRAPPC3, TREX1, TRIB1, TRIM25, TRIM28, TRIM35, TRIM55, TRIM56, TRIM65, TRIOBP, TRIP10, TRIP6, TRIR, TRMT1, TRMT112, TRMT2A, TRMT61A, TRMU, TRNT1, TRPC4AP, TRPT1, TRPV1, TRPV3, TRUB2, TSC22D4, TSEN34, TSHZ2, TSKS, TSPAN10, TSPAN32, TSPOAP1, TSR1, TSSC4, TST, TTC31, TTC7A, TTC9B, TTC9C, TTLL3, TTYH3, TUBA4A, TUBA4B, TUBB3, TUBB4B, TUBB6, TUBG2, TUBGCP3, TUFT1, TXNDC15, TXNL4B, TXNRD2, U2AF1L4, U2AF2, UAP1L1, UBALD2, UBC, UBE2B, UBE2C, UBE2D2, UBE2H, UBE2J2, UBE2M, UBE2O, UBE2Q1, UBE2S, UBE2V1, UBFD1, UBN1, UBQLN4, UBR4, UBR5, UBTF, UCN2, UFSP1, UHRF1, ULK3, UNC13D, UNC5B, UNK, UQCC5, UQCR11, URM1, UROS, USE1, USF2, USP36, USP37, VAMP1, VAPA, VASN, VASP, VCP, VDAC1, VEGFA, VEGFB, VGF, VGLL4, VHL, VPS28, VPS29, VPS51, VPS9D1, VSIR, VWCE, WBP1, WBP2, WDR20, WDR31, WDR38, WDR47, WDR54, WDR81, WDR82, WDR83, WDR83OS, WDR91, WDR97, WFDC2, WFDC3, WIPF2, WRAP53, WSB2, XBP1, XPNPEP1, XPNPEP3, XPO5, XRCC3, XRCC6, XTBD1, YBX1, YBX3, YIF1A, YIF1B, YJU2B, YTHDF1, YTHDF3, YWHAB, YWHAE, YWHAQ, YWHAZ, YY1, YY1AP1, ZBTB2, ZBTB39, ZBTB4, ZBTB42, ZBTB45, ZBTB48, ZBTB7A, ZBTB7B, ZC3H12A, ZC3H18, ZC3H3, ZC3H4, ZC3H7B, ZC3HC1, ZCWPW1, ZDHHC13, ZDHHC14, ZDHHC24, ZDHHC8, ZER1, ZFAND2A, ZFAND2B, ZFHX3, ZFP36, ZFP36L1, ZFP37, ZFP64, ZFP91, ZFPL1, ZFPM1, ZFTRAF1, ZFYVE21, ZGLP1, ZGPAT, ZKSCAN5, ZMYND10, ZMYND8, ZNF134, ZNF136, ZNF142, ZNF160, ZNF20, ZNF212, ZNF217, ZNF236, ZNF264, ZNF274, ZNF276, ZNF282, ZNF292, ZNF335, ZNF34, ZNF385A, ZNF398, ZNF407, ZNF425, ZNF440, ZNF441, ZNF446, ZNF460, ZNF467, ZNF469, ZNF497, ZNF512, ZNF513, ZNF517, ZNF524, ZNF526, ZNF543, ZNF546, ZNF547, ZNF555, ZNF564, ZNF574, ZNF575, ZNF579, ZNF580, ZNF581, ZNF584, ZNF593, ZNF623, ZNF625, ZNF628, ZNF652, ZNF653, ZNF664, ZNF664-RFLNA, ZNF691, ZNF696, ZNF7, ZNF707, ZNF740, ZNF746, ZNF766, ZNF77, ZNF771, ZNF773, ZNF775, ZNF776, ZNF778, ZNF780A, ZNF783, ZNF784, ZNF786, ZNF787, ZNF799, ZNF805, ZNF839, ZNF865, ZNFX1, ZNHIT1, ZNHIT2, ZNRD2, ZNRF3, ZSCAN21, ZSCAN22, ZSWIM3, ZSWIM4, ZWILCH, ZYX
